Paper: PMC10775428
Source: Rummagene, which extracts columns of genes from supplementary tables. Genes are given as human symbols even where the study used another organism, and not in the table's order.

Column: 13046_2023_2917_MOESM1_ESM.docx-2-Antigen
Caption: cultured as previously published [23]. Briefly, the cell pellet was washed with cold Advanced DMEM/F**1**  Additional file 1: Supplementary Figure 1. Prognostic values of NK cell signatures on overall survival of uveal melanoma patients. Supplementary Figure 2. Prognostic values of a TGF-EMT signature on survival of uveal melanoma patients. Supplementary Figure 3. Gene expression profiling of uveal melanoma cells. Supplemental Table 1. Components for liver organoid culture media. Supplemental Table 2. Antibodies for Immunofluorescence. Supplemental Table 3. Antibodies for Flow Cytometry
Genes (7): NCR1 PTPRC NT5E KLRK1 IL10 LAG3 CD274
